Source: Rummagene, which extracts columns of genes from supplementary tables. Genes are given as human symbols even where the study used another organism, and not in the table's order.

Genes (7): SERPINB6, NHLRC1, GRAMD1B, CDHR3, LPP, HDLBP, TPMT
Column: ijbsv18p3137.nxml--Mapped_gene
Caption: animal models. There are several kinases capable of phosphorylating FADD, e.g. CK1α 24, PLK1 2**5**  Detailed information of ALL-associated SNPs (whole blood samples) which are also related to DUSP26 expressionCDHR3SERPINB6LPPNHLRC1LINC01785GRAMD1BTPMTAC105227.1, AC105227.2HDLBP

Paper: PMC9134909
